Paper: PMC7968299
Gene lists read by software from the paper's tables and supplementary files (Rummagene). Names were converted to human gene symbols, whatever the organism studied; row order is not kept.

Column: 12931_2021_Article_1680.nxml--Target
Caption: USA and using the RNAeasy mini kit (Qiagen, Leudsen, Netherlands) according to manufacturer’s instructions. **1**  Primer sequencesRPL27MMP12TIMP1CXCL1TNF-αIFN-γIL-6IL-12p40IL-17IL-23IL-4IL-13IL-10TGF-β
Genes (9): CXCL1 IL10 IL13 IL17A IL4 IL6 MMP12 RPL27 TIMP1
